Paper: PMC12903662
Gene lists read by software from the paper's tables and supplementary files (Rummagene). Names were converted to human gene symbols, whatever the organism studied; row order is not kept.

Column: 12957_2026_4201_MOESM1_ESM.xlsx-PGK1_KDvsControl-Gene_name
Genes (227): ABCF2, ABI2, ACTG1, ACTR3, AFDN, AHCY, AHSA1, AKAP8L, ALDOA, ANKRD11, ANXA6, AP2B1, AP2M1, AP3D1, API5, ATN1, ATP1A1, ATP5F1A, ATP5F1B, ATP5PB, BAG2, BRD2, BRD3, BRF1, BRMS1L, CALR, CAPRIN1, CBX3, CCNT1, CCT7, CDC37, CELF1, CEP170, CFDP1, CFL1, CGGBP1, CHD2, CHD4, CLASRP, CLINT1, CLTC, CMAS, CSNK2B, CTDP1, CTTN, CUL5, CWC22, CYFIP1, DCTN2, DDX17, DDX23, DDX50, DLAT, DNAJB1, DPY30, EDF1, EEF1G, EIF4B, EIF4G3, EMSY, ENAH, EPB41L2, ERC1, FEN1, FNBP4, FRG1, GATAD1, GNAI2, GNB1, GTF2I, GTF3C1, H1-0, HCFC1, HDAC2, HMGB1, HMGB2, HMGN2, HNRNPD, HNRNPR, HSP90AA1, HSP90B1, HSPA8, HSPE1, IK, ILF2, ILKAP, IMPDH2, INTS10, INTS3, INTS4, IPO11, ITSN1, KDM5A, KHDRBS3, KLC1, KPNA6, KRT1, KRT10, LDHB, LIG3, LMNA, MAP2K7, MATR3, MCRS1, MDH2, MORC2, MORF4L1, MRGBP, MTDH, NCOR1, NELFE, NFYA, NIPBL, NKIRAS1, NOLC1, NOMO1, NONO, NUFIP2, PAXBP1, PCBP1, PCNP, PCYT1A, PDAP1, PDIA3, PDS5B, PFDN4, PHF5A, PHIP, PKM, PPIA, PPM1A, PPME1, PPP2R2A, PPP2R5D, PPP4R3A, PRCC, PRKRIP1, PRPF31, PRPF8, PRRC2C, PSIP1, PSMA6, PSMB7, PSPC1, PTMA, PXN, RAB1A, RAB21, RAC2, RALBP1, RANBP1, RBM10, RBM22, RBM25, RBM27, RBM5, RBMX, REPS1, RNF113A, RPL11, RPL35A, RPRD1B, RPS12, RPS19, RPS2, RPS27A, RPS29, RSF1, RTF1, SAE1, SAP18, SAP30BP, SF1, SF3A1, SF3B1, SLC6A6, SMARCA5, SMARCC2, SMC1A, SMN1, SMNDC1, SNW1, SNX12, SPTAN1, SRA1, SRRM1, SRRM2, SRSF6, SS18L1, STIP1, STMN1, STRN, SUCLG1, SUDS3, SUPT5H, SYF2, SYVN1, TAF4, TARDBP, TBC1D13, TBC1D22B, TFIP11, THOP1, TKT, TLN1, TRIM33, TUBA1B, U2AF2, U2SURP, UBAP2, USP10, WAPL, WDR1, WDR37, YTHDC1, YWHAZ, ZBTB7A, ZC3H11A, ZC3H18, ZFR, ZGPAT, ZMAT2, ZMIZ1, ZMYM2, ZNF462, ZNF532, ZRANB2
